Paper: PMC12418304
Source: Rummagene, which extracts columns of genes from supplementary tables. Genes are given as human symbols even where the study used another organism, and not in the table's order.

Column: cs5c04199_si_001.pdf-27-Atom
Genes (5): C5, C6, C7, C9, SUPT20H

Column: cs5c04199_si_001.pdf-28-Atom_4
Genes (6): C12orf57, C4A, C5, C6, C7, C9

Column: cs5c04199_si_001.pdf-30-Atom_2
Genes (11): BBS9, C2, C3, C4A, C5, C6, C7, C9, PLAC8, SUPT20H, TBL1XR1
